Gene lists read by software from the paper's tables and supplementary files (Rummagene). Names were converted to human gene symbols, whatever the organism studied; row order is not kept.

Genes (33): HGF, TGFB1, CSPG4, FGF8, PDPN, ACTA2, ANGPT1, ITGB1, PDGFRB, FAP, CXCL12, TNC, FGF4, FGF19, MFAP5, ANGPT2, CXCL5, FGF5, LAMA5, MMP1, SPP1, ATL1, FGF17, IGFL2, EREG, DDR2, STX2, ADAM32, VIM, PDGFRA, POSTN, FGF23, DES
Column: 12859_2023_5391_MOESM5_ESM.docx-0-Characteristics
Caption: SPP1 was identified as an independent prognostic factor associated with HCC fibrosis (Additional file **5**)  Additional file 5: Table S4. Univariate COX regression analysis of CAFs in the C1 subgroup

Genes (56): ATG5, NOTCH3, LEFTY2, GATA2, SNCG, PDGFRA, CSNK2A1, CD83, AP5M1, KDM5B, CYLD, HOOK2, HOXB9, FOXD3, DLGAP1, LEFTY1, JARID2, SNAI1, PGS1, DPYSL4, MKRN1, ASCL1, CDKN1A, PHC1, PAWR, SMARCAD1, RPS6KA1, GSC, TGIF1, NRP2, HOXB4, S1PR3, PPP1R12A, HOXC6, NXNL2, PXN, SP1, SOX18, SLC2A3, FOXJ2, TCF15, BMP7, SALL1, SOCS3, TFAP2C, STAB2, DENND2A, BNIP3, BHLHE40, JUNB, DNMT3A, PYCR2, HOXB5, PRDM1, FOS, KLF4
Column: 12859_2023_5391_MOESM3_ESM.docx-0-Gene2
Caption: successively performed the co-expression analysis and univariate Cox regression analysis of KLFTs (Additional file **3**)  Additional file 3: Table S2. The co-expression analysis of KLF2 and KLFTs

Genes (32): HGF, ITGB1, MFAP5, MMP1, TNC, PDGFRB, FGF5, IGFL2, DDR2, CXCL12, TGFB1, SPP1, ATL1, FGF8, DES, FAP, LAMA5, CXCL5, FGF19, ACTA2, ANGPT1, PDPN, ADAM32, STX2, ANGPT2, FGF23, POSTN, EREG, VIM, CSPG4, FGF4, FGF17
Column: 12859_2023_5391_MOESM4_ESM.docx-0-CAFs-related_marker_genes
Caption: and CAFs, we first collected 33 common CAFs-related marker genes by consulting relevant references [3**4**]  Additional file 4: Table S3. The common CAFs-related marker genes by consulting relevant references

Genes (98): STAB2, SIX4, NRP2, CDKN1A, BMP7, PXN, SALL1, MYCL, FOS, DENND2A, KDM5B, TGIF1, PLA2G1B, TEX14, NANOG, DNMT3A, LEFTY1, AP5M1, NOTCH3, MSRA, LEFTY2, ZIC3, HOXC8, GATA2, GSC, RAD51C, TRPM3, DNAJC19, GPR101, SNCG, ARL8B, RABIF, OTX2, NXNL2, CD83, SP1, SERPINA3, FOXJ2, BMP4, KLF2, CSNK2A1, S1PR3, SLC2A3, SOX2, TPT1, UBE2V1, MKRN1, HOXB4, ASCL1, PDGFRA, DLGAP1, FOXD3, KLF4, HOOK2, CYLD, PHC1, RPN1, CNIH1, RYBP, SP7, SMARCAD1, BHLHE40, DMRT1, GSX2, GJB1, SIX1, PGS1, DPPA3, HOXC6, ATG5, JUNB, DTNB, SNAI1, TCF15, RRP1B, HOXB9, TFAP2C, MFSD2A, ZMYM3, SOCS3, PAWR, PPP1R12A, KLF9, KANK1, PYCR2, ATOH1, JARID2, HOXB5, AP1M1, SOX18, DPYSL4, BNIP3, ATG4C, PRDM1, RPS6KA1, TCEA2, RAD23B, HOXB13
Column: 12859_2023_5391_MOESM2_ESM.docx-0-KTFTs
Caption: KLF**2**  Additional file 2: Table S1. Target genes of the KLF2 from the CHEA Transcription Factor Targets dataset in Harmonizome platform, namely KLFTs

Paper: PMC10308631
